Paper: PMC4094941
Gene lists read by software from the paper's tables and supplementary files (Rummagene). Names were converted to human gene symbols, whatever the organism studied; row order is not kept.

Column: genes-05-00430.nxml--Associated_Loci
Caption: a number of important genotype-phenotype associations have been identified in pharmacogenomics using GWAS approaches (**Table 1**)  Genetic biomarkers of (A) adverse drug reactions and (B) inter-individual variability of drug efficacy identified, or confirmed, from genome wide association studies identifyingSLCO1B1CYP2C8HLA-DRB1HLA-BHLA-AGene LociCYP2C19IFNL3 (IL-28B)CYP2C9 and VKORC1
Genes (7): CYP2C19, CYP2C8, HLA-A, HLA-B, HLA-DRB1, IFNL3, SLCO1B1
